Source: Rummagene, which extracts columns of genes from supplementary tables. Genes are given as human symbols even where the study used another organism, and not in the table's order.

Genes (86): PPP1R17, SNCB, STMN2, UGT8, DPYSL3, LRRTM3, NPC2, STOM, ADCYAP1, GAL, GPM6A, CITED2, RUNX1T1, DNAJC12, CALD1, ACVR1, CRMP1, CADM2, TLX3, SMARCAL1, PHOX2B, JUN, BCHE, SNAP25, RTN1, HOMER3, SPON1, SST, LSP1, OXCT1, GDF3, EYA2, SLC18A3, GFRA1, CFC1, GPR137B, FAM20C, ISL1, NEUROD1, DVL1, CHODL, NRXN1, VSNL1, LGALS1, PENK, ASAH1, TBX2, NFIB, CACNG4, FABP5, ASCL1, LRRC17, NEFM, MBP, EEF1A2, SEMA3D, NEUROG1, NHLH1, UPP1, KIF5C, KCNJ2, PCBP2, AFAP1, OSTM1, NLN, ELAVL4, MAP2, PROX1, AHR, PHLDA2, VEGFD, VCAN, TNNT3, SKIL, TES, RGS3, TAGLN3, MAB21L1, FZD4, EBF1, AIF1L, ALCAM, DBN1, CDK6, RBP2, HOXC9
Column: Table_2.XLSX-SuppTable_2a_HH19-HH16_UP-Gene_Symbol
Caption: and were synthesized by OPEN Biosystem. The sequences of the primers are listed in **Supplementary Table S3**  Genes from HH16/HH19 macroarray comparison. (A) HH19-HH16 UP: up-regulated genes between HH16 and HH19 (433). (B) HH19-HH16 DOWN: down-regulated genes between HH16 and HH19 (256). HH19-16 IGE: Description HH19 to HH16 ingenuity pathway functional group-cellular movement. HH19-16 IGE groups: HH19-HH16 genes arranged by functionality  Click here for additional data file

Genes (65): LIN28A, MYLK, FST, UCKL1, PTPRZ1, MYC, CDH5, GDF2, PTN, EMB, DDX4, ALDH1A3, LGTN, OLIG3, FBLN1, SOX18, OPTC, ELMOD1, CYP26A1, WNT3A, OLFML3, PAX7, AKR1D1, HAPLN1, CALB2, ZIC3, UNC5C, FGFR2, SOCS2, ALDH1A2, FAH, DAZL, PRTG, ID1, PLAGL1, VSX1, KRT19, TF, TENM4, GSTA1, NKX3-2, TBX22, SCUBE2, SOX3, RARB, BFSP2, TFPI2, KCNJ5, SOX1, DIO2, NR0B1, GLUL, MTHFD2, SDC2, ID2, ABCF2, MSX2, ANPEP, LUM, PCSK5, PAX6, GUCY1A1, SALL1, CPS1, NDP
Column: Table_2.XLSX-SuppTable_2b_HH19-HH16_DOWN-Gene_Symbol

Genes (46): SOCS2, GFRA1, MSX2, PTPRZ1, UNC5C, TFPI2, PROX1, FABP5, EBF1, GUCY1A1, CRMP1, ALCAM, ASCL1, ID2, ACVR1, ID1, VSNL1, DBN1, SDC2, MYLK, NEUROG1, DPYSL3, SST, MYC, PAX6, ANPEP, JUN, KIF5C, NEUROD1, CDH5, PTN, ISL1, FBLN1, RGS3, VEGFD, LGALS1, NRXN1, LSP1, CALD1, SOX1, MAP2, TLX3, PENK, WNT3A, ADCYAP1, FST
Column: Table_2.XLSX-HH19-16_IGE-Name; Table_2.XLSX-HH19-16_IGE-HUGO_Gene_Symbol

Genes (11): RARB, CFC1, CRABP1, TLX3, TBX22, SEMA3C, MAB21L1, FZD7, FGFR2, ADCYAP1, STMN2
Column: fcell-08-00199.nxml--Gene_symbol
Caption: then went on to verify our screen results by in situ hybridization and/or QPCR. **Table 2**  Quantitative PCR verification of the HH19 up-and down-regulated genes compared with HH16 tNCCTLX3ADCYAP1MAB21L1CFC1STMN2SANAP25Similar to ADAM12TBX22FGFR2OsteopontinOSF2SEMA3CFZD7CRABP1RARB

Genes (11): TBX22, MAB21L1, ADAMTSL1, CFC1, TLX3, SEMA3C, ADCYAP1, FZD7, RARB, STMN2, FGFR2
Column: Table_3.docx-0-Gene_name
Caption: Q-PCR primers  Click here for additional data file

Paper: PMC7147452
